Paper: PMC7756016
Gene lists read by software from the paper's tables and supplementary files (Rummagene). Names were converted to human gene symbols, whatever the organism studied; row order is not kept.

Column: DataSheet_1.docx-1-Multi-cytokine_panel
Caption: lentiviral construct (Cellomics, Pittsburgh, PA, USA) and PCR primer sequences are available in the **Supplementary Materials and Methods**  Click here for additional data file
Genes (7): CD4, IL17A, IL4, CD40LG, IFNG, IL10, IL22

Column: DataSheet_1.docx-4-Memory_marker_panel
Caption: lentiviral construct (Cellomics, Pittsburgh, PA, USA) and PCR primer sequences are available in the **Supplementary Materials and Methods**  Click here for additional data file
Genes (8): CD27, CD8A, SELL, CCR7, IL7R, FAS, CD4, B3GAT1
